Source: Rummagene, which extracts columns of genes from supplementary tables. Genes are given as human symbols even where the study used another organism, and not in the table's order.

Genes (152): ACP5, ADAR, ALDOA, ALDOC, ATP1B1, BANF1, BYSL, CA3, CCL20, CD248, CNMD, COL11A1, COL11A2, COL14A1, COL17A1, COL18A1, COL1A1, COL1A2, COL2A1, COL3A1, COL5A1, COL5A2, COL6A6, COL7A1, COL9A1, COL9A3, CUL1, CUL4A, CXCL12, CXCL13, CXCL14, DAZAP1, DCD, DCLK1, DCN, DDX21, DEFA1, DEFB103A, DPP4, DSC1, DSG4, DUT, EIF2AK2, ELP3, EMILIN1, ENG, ENO2, FEN1, FGF2, FMOD, FN1, G3BP1, GNL3, GOLGA4, GPI, HK2, HSPG2, IFI16, IGFBP5, IL18R1, IL1RN, ITGA3, ITGA6, ITGB4, IVL, KRT1, KRT12, KRT13, KRT15, KRT2, KRT25, KRT27, KRT31, KRT32, KRT33A, KRT33B, KRT34, KRT35, KRT36, KRT38, KRT39, KRT4, KRT40, KRT5, KRT71, KRT72, KRT73, KRT74, KRT76, KRT77, KRT78, KRT8, KRT81, KRT82, KRT84, KRT85, KRT86, KRT9, KRTAP4-3, KRTAP6-1, KRTDAP, LAMA1, LAMA4, LAMB1, LAMC1, LARP1, LOX, LOXL2, LSM5, LUM, LYG2, LYZ, MAP1B, MCM2, MCM3, MCM7, NASP, NDEL1, NID1, NID2, PERP, PIN1, PKP2, PLA2G2A, PLOD2, PLOD3, POSTN, PRSS3, PSME3, PTGES, PTGS2, RBBP4, RBMS1, SLC2A1, SLC2A3, SOD2, SPARC, SRC, STAT3, TGM1, TGM3, THBS1, THBS2, TIMP1, TNFAIP6, TNMD, TPBG, VAMP8, YBX1, YTHDF2, ZC3HAV1, ZMPSTE24
Column: 41467_2025_57610_MOESM10_ESM.xlsx-Fig_2-Fig_2C

Genes (14): CDK1, CHI3L2, COL5A1, COL6A3, HES1, KRT14, KRT5, KRT8, PMEL, PTN, SOX5, TOP2A, TTR, TYRP1
Column: 41467_2025_57610_MOESM10_ESM.xlsx-Fig_3-Fig_3B

Genes (6): COL17A1, IVL, KRT1, NNMT, SFRP1, TP63
Column: 41467_2025_57610_MOESM10_ESM.xlsx-Fig_4-Fig_4B

Genes (12): ARHGEF12, CTSC, DEK, GTF2F1, HDGF, HMGB1, MT2A, PTBP3, RPS10, SNRPD3, TKT, XRN2
Column: 41467_2025_57610_MOESM10_ESM.xlsx-Fig_5-Fig_5A

Genes (85): ALDOA, ALDOC, APCDD1, APH1A, CBL, CFLAR, COL1A1, COL1A2, COPS5, CREB3L1, CRTAP, CSNK2B, CTNNB1, CTSL, CUL2, CXCL8, CYCS, DAB2, DDIT4, EGFR, EGLN1, EGLN3, EIF2S1, EIF4EBP1, ELOB, ENDOG, FKBP10, FOSB, FYN, HES1, HIF1A, HMGB1, HRAS, HSP90B1, IL6, IL6ST, ITGA2, ITGB1, JAK1, JUND, KLF6, KRT15, KRT19, LGR6, LMNA, MAP2K2, MAP2K3, MAPK6, MMP1, MMP13, MMP3, MYC, NCSTN, NR2F6, NRBF2, P3H1, PAK2, PLOD1, PMAIP1, PRDM1, PTPN11, RB1CC1, RING1, ROCK1, RPS6KB2, S100A7, S100A7A, S100A8, S100A9, SERPINF1, SERPINH1, SHC1, SKIL, SLC2A1, SNW1, SOS1, TANK, TIMP1, TNC, TNFSF10, TUBA4A, VEGFA, VMP1, ZEB1, ZFYVE16
Column: 41467_2025_57610_MOESM10_ESM.xlsx-Fig_6-Unnamed_19

Genes (1058): A2ML1, AAAS, AARS1, ABCA12, ABHD10, ABHD5, ABRACL, ACAD9, ACADSB, ACADVL, ACAN, ACAT2, ACOT1, ACOT13, ACP2, ACP5, ACSL1, ACSL4, ACSS2, ACTB, ACTC1, ADAMTS13, ADAR, ADD1, ADD3, ADH1B, ADPGK, ADRM1, ADSL, ADSS2, AEBP1, AGA, AGL, AGRN, AHCYL2, AHNAK2, AHSA1, AIP, AK2, AK4, AKAP9, AKR1B1, AKR1C1, AKR1C2, AKT1S1, ALB, ALDH1A1, ALDH1A3, ALDH1L2, ALDH5A1, ALDH9A1, ALDOA, ALDOC, ALOX12B, ALOXE3, ALYREF, AMDHD2, AMPD3, ANK2, ANPEP, ANXA9, AOC3, AP3S1, APCS, APMAP, APOD, APOE, ARFGAP2, ARG1, ARHGAP17, ARHGEF12, ARHGEF2, ARSA, ARSF, ASB15, ASL, ASMTL, ATP1A1, ATP1B1, ATP1B3, ATP5ME, ATP5PF, ATP6V0A4, ATP6V1C1, ATXN2L, AZGP1, BAIAP2, BANF1, BCAT2, BCLAF1, BGN, BHMT, BIN1, BLMH, BLOC1S2, BLVRB, BMP1, BPGM, BTF3, BTF3L4, BYSL, C1R, C1S, C1orf198, C8orf33, CA3, CA6, CA9, CACNA2D1, CACYBP, CALD1, CALHM4, CALML5, CALU, CAPNS2, CAPRIN1, CARD18, CARHSP1, CASP14, CCDC124, CCDC47, CCL20, CD248, CD276, CD36, CD44, CD55, CD63, CD81, CD99, CDA, CDH1, CDK5RAP3, CDKN2AIP, CDSN, CEBPD, CEMIP, CERS3, CES1, CHI3L1, CHORDC1, CHST14, CIAPIN1, CILP, CIRBP, CKB, CKM, CLIC2, CLIC4, CLINT1, CLPTM1, CLU, CMBL, CNFN, CNIH4, CNMD, CNN2, COA3, COG5, COL11A1, COL11A2, COL12A1, COL14A1, COL16A1, COL18A1, COL1A1, COL1A2, COL21A1, COL2A1, COL3A1, COL5A1, COL5A2, COL6A6, COL7A1, COL9A1, COL9A2, COL9A3, COMMD10, COMMD3, COX5B, COX6C, CPA4, CPM, CPOX, CPS1, CRABP1, CRABP2, CRAT, CRCT1, CREG1, CRIP2, CRLF1, CRTAP, CRYAB, CSPG4, CSRP1, CST6, CSTA, CSTF2T, CTHRC1, CTNNBL1, CTNND1, CTSA, CTSB, CUL4A, CXCL12, CXCL13, CXCL14, CYB5R2, CYCS, CYP51A1, DAB2, DAD1, DARS2, DAZAP1, DBN1, DBT, DCD, DCLK1, DCN, DCPS, DCTD, DCTN4, DCXR, DDT, DDX21, DDX47, DECR1, DEFA1, DEFB103A, DEGS1, DEK, DES, DGLUCY, DHX30, DHX36, DIABLO, DIPK2A, DLAT, DMKN, DNAJA1, DNAJB1, DNAJB2, DNAJB6, DNASE1L2, DNPEP, DNPH1, DPP4, DPP7, DPT, DPYSL3, DPYSL4, DSC1, DSC3, DSG1, DSG4, DSP, DSTN, DTYMK, DUSP14, DUT, DYRK4, ECHDC1, ECM1, EDF1, EDIL3, EEF1E1, EFEMP2, EFHD2, EFNB1, EHBP1L1, EHD2, EIF2A, EIF2AK2, EIF2B2, EIF4B, EIF4G2, EIF4H, EIF5B, ELN, ELOVL1, ELP2, EMC3, EMC6, EMC7, EMC8, EMILIN1, EML2, EML5, ENO1, ENO2, ENPP1, EPB41L3, EPHA2, EPHX1, EPHX2, EPYC, ERAP1, ERG28, ERH, ERMP1, ERO1A, ESRP1, EVPL, EXOC4, EXOC6B, EXOC8, FABP3, FABP4, FABP5, FABP9, FAF1, FAH, FAHD2A, FAM162A, FAP, FARSA, FAU, FBLN1, FBLN2, FBLN5, FBLN7, FBN1, FBN2, FCHSD1, FEN1, FERMT2, FGB, FGF2, FHL2, FIP1L1, FIS1, FKBP10, FKBP11, FKBP4, FKBP7, FKBP9, FLG2, FLNC, FLT4, FMOD, FMR1, FN1, FREM2, FTH1, FTL, FTSJ3, FUBP1, FUS, FYCO1, G3BP1, GALNT2, GAPDH, GART, GAS2L2, GBA2, GCLC, GDE1, GET3, GFM1, GGACT, GGCT, GGCX, GGH, GGPS1, GLB1, GLIPR2, GLOD4, GLS, GLUL, GM2A, GMDS, GMPS, GNAQ, GNL3, GOT1, GOT2, GPC1, GPD1, GPHN, GPI, GPNMB, GPRC5D, GPS1, GPX4, GSDMA, GSR, GSS, GSTA4, GSTA5, GSTM2, GSTM3, GTF2F1, GTF3C5, GTPBP1, GUK1, GUSB, GYS1, H1-10, H1-2, H2BC13, H3-7, HAAO, HACD2, HADH, HAL, HAPLN1, HARS1, HBA1, HBB, HBD, HDAC1, HDGF, HDGFL3, HDHD2, HDLBP, HECTD1, HEPHL1, HIGD1A, HINT1, HINT3, HK2, HMGA1, HMGCL, HMGCS1, HMGN3, HMOX1, HNRNPA1, HNRNPAB, HPGD, HPX, HRNR, HSD17B12, HSP90AA1, HSPA12B, HSPA1A, HSPA4L, HSPA6, HSPB6, HSPG2, HSPH1, HTRA1, HTRA3, HYPK, IBA57, IDH1, IFI16, IGFBP5, IL18, IL18R1, IL36G, IL38, ILK, IMPA1, IMPA2, INS, IRF2BPL, IRGQ, ITGA3, ITGA6, ITGAV, ITGB1, ITGB4, ITPR3, IVD, IVL, JMJD7, JPT1, JPT2, JUP, KCTD12, KGD4, KHDRBS1, KIAA0930, KLK14, KLK5, KLK7, KPNA2, KPRP, KRT1, KRT10, KRT13, KRT15, KRT16, KRT18, KRT19, KRT2, KRT23, KRT25, KRT26, KRT27, KRT28, KRT31, KRT32, KRT33A, KRT33B, KRT34, KRT35, KRT36, KRT38, KRT39, KRT40, KRT5, KRT71, KRT72, KRT73, KRT74, KRT77, KRT78, KRT79, KRT8, KRT80, KRT81, KRT82, KRT83, KRT84, KRT85, KRT86, KRT9, KRTAP1-1, KRTAP1-5, KRTAP10-12, KRTAP11-1, KRTAP13-1, KRTAP13-2, KRTAP13-4, KRTAP16-1, KRTAP19-1, KRTAP19-4, KRTAP19-5, KRTAP2-2, KRTAP20-2, KRTAP24-1, KRTAP3-1, KRTAP3-2, KRTAP3-3, KRTAP4-11, KRTAP4-12, KRTAP4-3, KRTAP4-4, KRTAP6-1, KRTAP7-1, KRTAP8-1, KRTAP9-9, KYAT3, L3HYPDH, LAD1, LAMA1, LAMA3, LAMA4, LAMB1, LAMB3, LAMC1, LAMC2, LANCL1, LCE1F, LCE3E, LCN1, LCN2, LDHA, LGALS3BP, LHPP, LIMA1, LLGL1, LMF2, LMNB1, LMO7, LORICRIN, LOX, LPL, LPP, LRP10, LRPPRC, LRRC15, LRRK1, LTF, LUM, LY6D, LYG2, LYPD3, LYPD5, LYZ, MAB21L4, MAGED2, MAN2C1, MAP2, MAP2K4, MAP4, MAP7, MAP7D1, MAPRE1, MATN1, MATN3, MATN4, MBOAT7, MCCC1, MCM3, MCM7, MCU, MECR, MEST, MFAP2, MFAP5, MFGE8, MGAT1, MGST1, MIF, MMAB, MMP1, MOB1A, MPDU1, MRPL15, MRPL18, MRPL19, MRPL45, MSMO1, MT2A, MTCH1, MTHFD1L, MTPN, MTREX, MVD, MX1, MXRA5, MYBBP1A, MYH14, MYO1B, MYO1D, MYO6, NAGLU, NAPA, NAPRT, NASP, NAV3, NAXE, NCCRP1, NDEL1, NDRG1, NDRG2, NDUFA10, NDUFA12, NDUFA2, NDUFA5, NDUFA6, NDUFS7, NECTIN1, NECTIN4, NEDD8, NELFA, NFYC, NHLRC2, NHP2, NID1, NID2, NLRP10, NLRX1, NOL3, NOL6, NOLC1, NOP2, NPC1, NPC2, NPM3, NT5C, NT5C2, NT5DC1, NT5E, NUCB1, NUCB2, NUCLEOLIN, NUDT21, NUDT5, NUP133, NUP153, NUP210, NUP35, NXN, OGA, OGN, OLFML1, OLFML3, OSTC, P3H1, P3H4, P4HA1, PADI3, PAICS, PALLD, PAPSS1, PAPSS2, PARD6G, PARK7, PARP4, PC, PCBD1, PCNA, PCOLCE, PCYT1A, PDAP1, PDCD11, PDCD4, PDCD5, PDLIM1, PDLIM7, PDP1, PDS5B, PDXDC1, PDXP, PEBP1, PEF1, PEPD, PERP, PFDN1, PFDN2, PFKM, PFKP, PGK1, PGM2, PGM2L1, PGRMC1, PGRMC2, PHKA1, PHLDB1, PHPT1, PI3, PICALM, PIEZO1, PIN1, PIP, PLA2G2A, PLA2G4A, PLAU, PLBD1, PLD3, PLEKHF1, PLIN1, PLIN2, PLOD2, PLP2, PMPCB, PNPO, PODN, POF1B, POFUT1, POGLUT3, POLDIP3, POLR1C, POLR1D, POSTN, PPAT, PPEF2, PPIC, PPIF, PPL, PPM1F, PPM1G, PPP4R1, PQBP1, PRAF2, PRDX2, PRELP, PREP, PRKACA, PRKAR1A, PROCR, PRPF3, PRR9, PRSS1, PRSS3, PRSS8, PRTFDC1, PSAPL1, PSAT1, PSMB4, PSME3, PSMF1, PSMG1, PSPC1, PSPH, PTEN, PTER, PTGDS, PTGES, PTGES3, PTGFRN, PTGS1, PTGS2, PTK7, PTMA, PTMS, PTPMT1, PTPN1, PTPRN, PUF60, PXDN, PYCR1, PYGL, PYM1, QDPR, QPCTL, QSOX1, RAB34, RABAC1, RABL6, RAI14, RANBP1, RANBP2, RANBP3, RANGAP1, RARRES1, RARRES2, RB1CC1, RBBP4, RBBP7, RBM3, RBM39, RBMS1, RBP1, RECQL, REEP5, RETSAT, RNASE4, RNF13, RNF170, RNF39, RO60, RPA3, RPL10A, RPL13, RPL18A, RPL19, RPL21, RPL22, RPL23A, RPL29, RPL32, RPL35, RPL36A, RPL39, RPL9, RPN2, RPS10, RPS21, RPS28, RRBP1, RSL1D1, RTCB, RTN3, S100A2, S100A3, S100A4, S100A8, S100A9, S100P, SACK1B, SARNP, SBDS, SBSN, SCD, SDC1, SDR9C7, SEC11A, SEC16A, SEC22A, SEC23B, SEC63, SELENBP1, SELENOH, SELENOI, SELENOM, SEPTIN10, SEPTIN11, SEPTIN8, SEPTIN9, SERBP1, SERPINA12, SERPINA3, SERPINB1, SERPINB12, SERPINB13, SERPINB2, SERPINB3, SERPINB4, SERPINB7, SERPINB9, SERPINH1, SET, SF1, SF3B2, SF3B5, SF3B6, SGCD, SH3BGRL3, SH3BP1, SKIC3, SLC16A1, SLC1A5, SLC25A3, SLC25A4, SLC27A4, SLC2A1, SLC2A3, SLC30A1, SLC30A9, SLC39A14, SLF1, SLPI, SMC3, SMU1, SNAP23, SNAP29, SND1, SNRNP40, SNRPB2, SNRPE, SNTB1, SNTB2, SNX1, SNX27, SNX4, SNX5, SOD1, SOD2, SORD, SPARC, SPCS2, SPCS3, SPECC1, SPIN4, SPINK5, SPON1, SPPL2A, SPR, SPRR1A, SPRR2F, SPRR2G, SPRR5, SPRYD7, SPTLC1, SQOR, SREK1, SRP14, SRP9, SRPX, SRPX2, SSB, SSRP1, STAP1, STARD10, STARD5, STAT1, STAT3, STEAP4, STING1, STMN1, STX4, STX8, SULT2B1, SUMF2, SUN2, SURF4, SYNGR1, SYNGR2, TAF15, TALDO1, TBC1D15, TBL2, TCERG1, TCHH, TCOF1, TF, TFAM, TGFB1I1, TGFBI, TGM1, TGM2, TGM3, THBS1, THBS2, THOC2, THRAP3, TIMM8B, TIMP1, TJP1, TKFC, TLN1, TLN2, TM7SF2, TMEM45A, TMEM50A, TMEM63B, TMEM86A, TMEM97, TMPO, TMPRSS11E, TMSB10, TMX2, TMX4, TNC, TNFAIP6, TNS2, TOMM34, TOMM6, TOP2B, TOR1AIP1, TOR1B, TPBG, TPI1, TPM1, TPRG1, TRADD, TREX2, TRIM25, TRIP12, TSNAX, TSTD1, TTC38, TUBA1C, TUBB8, TUBG1, TWSG1, TXNRD1, UAP1, UBA2, UBE2G1, UBL3, UBQLN1, UCHL1, UFM1, UGDH, USP10, USP19, USP8, UTP18, VAMP8, VCAN, VKORC1, VKORC1L1, VSIG8, VWA5A, VWA8, WASHC4, WBP11, WDR36, WIPF1, WNK1, WNT11, XPO7, XRN2, YBX1, YBX3, YOD1, YTHDF2, ZC3HAV1, ZFP36L1, ZMPSTE24, ZNF512, ZYX
Column: 41467_2025_57610_MOESM10_ESM.xlsx-Fig_S4-Unnamed_4

Genes (1075): A2ML1, AAAS, AARS1, AASDHPPT, ABCA12, ABHD10, ABHD16A, ABRACL, ACAD9, ACADVL, ACAN, ACAT1, ACLY, ACOT1, ACOT13, ACP5, ACSL1, ACSL4, ACSS2, ADAMTS13, ADD1, ADD3, ADH1B, ADPGK, ADPRS, ADRM1, ADSL, AEBP1, AGA, AGR2, AGRN, AHCYL2, AHNAK2, AIP, AK2, AK4, AKR1B1, AKR1C1, AKR1C2, AKR7A2, AKT1S1, ALAD, ALB, ALDH16A1, ALDH1A1, ALDH1A3, ALDH1L2, ALDH5A1, ALDH6A1, ALDH7A1, ALDH9A1, ALDOA, ALDOC, ALOX12B, ALOXE3, ALYREF, AMDHD2, AMPD3, ANK2, ANK3, ANP32A, ANPEP, ANXA4, ANXA8, ANXA9, AOC3, AP1G1, AP3B1, AP3S1, APCS, API5, APMAP, APOD, APPL1, ARCN1, ARFGAP3, ARG1, ARHGAP17, ARHGEF12, ARHGEF2, ARL3, ARSA, ARSF, ASB15, ASL, ASMTL, ATAD3B, ATP1B1, ATP1B3, ATP5PF, ATP6V1C1, ATP6V1G1, ATXN2L, AZGP1, BAIAP2, BANF1, BCAT2, BGN, BHMT, BICD2, BIN1, BLMH, BLOC1S2, BLVRB, BMP1, BTF3, C1S, C1orf116, C8orf33, CA2, CA3, CA6, CA9, CACNA2D1, CACYBP, CALHM4, CALML5, CALR, CAP1, CAPN1, CAPNS2, CAPRIN1, CARD18, CARS2, CASK, CASP1, CASP14, CAVIN3, CBR1, CC2D1A, CCDC47, CCL20, CD248, CD276, CD36, CD44, CD55, CD63, CD81, CD99, CDA, CDH1, CDK5RAP3, CDKN2AIP, CDSN, CEBPD, CEMIP, CERS3, CES1, CHI3L1, CHST14, CIAPIN1, CILP, CIRBP, CKB, CKM, CKMT1A, CLINT1, CLU, CMBL, CNBP, CNFN, CNIH4, CNMD, CNN2, COA3, COL11A1, COL11A2, COL12A1, COL14A1, COL18A1, COL1A1, COL1A2, COL21A1, COL2A1, COL3A1, COL4A1, COL5A1, COL5A2, COL6A1, COL6A2, COL6A3, COL6A6, COL7A1, COL9A1, COL9A2, COL9A3, COLGALT1, COMMD10, COMMD3, COPG1, COPS3, COPS8, COPZ1, COX5B, COX6C, CPA4, CPM, CPQ, CPS1, CPT2, CRABP1, CRABP2, CRAT, CRCT1, CREG1, CRLF1, CRNN, CRTAP, CRYAB, CRYZ, CSNK2A2, CSPG4, CST6, CSTA, CSTF2T, CTHRC1, CTNNBL1, CTNND1, CTSB, CTSC, CUL4A, CUL5, CXCL12, CXCL13, CXCL14, CYB5R1, CYB5R2, CYBRD1, CYCS, CYP51A1, DAB2, DAD1, DAZAP1, DBN1, DBT, DCD, DCLK1, DCN, DCPS, DCTN1, DCXR, DDAH1, DDB1, DDRGK1, DDT, DDX21, DDX47, DEFA1, DEFB103A, DEGS1, DEK, DES, DGLUCY, DHX30, DHX36, DIABLO, DIPK2A, DLAT, DMKN, DNAJA1, DNAJB1, DNAJB2, DNAJB6, DNASE1L2, DNPH1, DPCD, DPP4, DPP7, DPT, DPYSL4, DSC1, DSG4, DTYMK, DUOX1, DUSP14, DUT, DYRK4, ECH1, ECHDC1, ECM1, EDF1, EDIL3, EEA1, EEF1B2, EEF1E1, EFEMP2, EFHD2, EFNB1, EGFR, EHBP1L1, EHD2, EIF2A, EIF2B2, EIF4B, EIF4G2, ELN, ELOVL1, ELP2, EMC3, EMC6, EMC7, EMILIN1, EML5, ENO1, ENO2, ENPP1, EPB41L3, EPHX1, EPHX2, EPS8L2, EPYC, ERAP1, ERH, ERLIN1, ERMP1, ESRP1, EVPL, EXOC4, EXOC6B, EXOC8, FABP3, FABP4, FABP5, FABP9, FAF1, FAH, FAHD2A, FAM162A, FAP, FBLN1, FBLN2, FBLN5, FBLN7, FBN2, FCHSD1, FDPS, FEN1, FERMT2, FGB, FGF2, FHL1, FHL2, FIP1L1, FIS1, FKBP10, FKBP11, FKBP4, FKBP7, FKBP9, FLG, FLG2, FLNC, FLT4, FMOD, FMR1, FN1, FREM2, FSCN1, FTL, FUBP1, FXR1, FYCO1, G3BP1, GALNT2, GALT, GAS2L2, GBA2, GCLC, GDPD3, GFM1, GGCT, GGCX, GGH, GGPS1, GLB1, GLIPR2, GLOD4, GLS, GLUL, GM2A, GMDS, GMPS, GNL3, GNPDA1, GOLGA2, GOLGA4, GOLT1B, GOT1, GOT2, GPC1, GPD1, GPHN, GPI, GPNMB, GPRC5D, GPX2, GPX4, GPX8, GSDMA, GSR, GSS, GSTA4, GSTA5, GSTM2, GSTM3, GTF2F1, GUK1, GYS1, H1-10, H1-2, H3-7, HAAO, HACD2, HADH, HAL, HAPLN1, HBA1, HBB, HBD, HDAC1, HDGF, HDGFL3, HDHD2, HECTD1, HEPHL1, HGS, HINT1, HK2, HMGA1, HMGB1, HMGB3, HMGCL, HMGCS1, HMGN3, HNRNPDL, HNRNPF, HPGD, HPX, HRNR, HSP90AA1, HSPA12B, HSPA1A, HSPA6, HSPB6, HSPB8, HSPE1, HSPG2, HSPH1, HTRA1, HTRA3, HYPK, IARS2, IBA57, IDH1, IDH3A, IFI16, IGFBP5, IL18R1, ILF3, ILK, IMPA1, IMPA2, INS, IRF2BPL, ISOC1, ITGA3, ITGA6, ITGB4, ITM2A, ITPR3, IVL, JMJD7, JPT1, JPT2, KCTD12, KGD4, KHDRBS1, KIAA0930, KLK14, KLK5, KLK6, KLK7, KPNA2, KPRP, KRT1, KRT13, KRT14, KRT15, KRT18, KRT19, KRT2, KRT25, KRT26, KRT27, KRT28, KRT31, KRT32, KRT33A, KRT34, KRT35, KRT36, KRT38, KRT39, KRT4, KRT40, KRT5, KRT71, KRT72, KRT73, KRT74, KRT77, KRT78, KRT79, KRT8, KRT81, KRT82, KRT84, KRT85, KRT9, KRTAP1-1, KRTAP1-5, KRTAP10-12, KRTAP11-1, KRTAP13-1, KRTAP13-2, KRTAP13-4, KRTAP16-1, KRTAP19-1, KRTAP19-4, KRTAP19-5, KRTAP2-2, KRTAP20-2, KRTAP24-1, KRTAP3-1, KRTAP3-2, KRTAP3-3, KRTAP4-11, KRTAP4-12, KRTAP4-3, KRTAP4-4, KRTAP6-1, KRTAP7-1, KRTAP8-1, KRTAP9-9, KRTDAP, KYAT3, L3HYPDH, LAD1, LAMA1, LAMA3, LAMA4, LAMB1, LAMC1, LAMC2, LAMTOR5, LANCL1, LBR, LCE1F, LCE3E, LCN1, LCN2, LETM1, LGALS3BP, LHPP, LIMA1, LLGL1, LMO7, LOC102724023, LORICRIN, LOX, LPL, LRP10, LRRC15, LSM3, LTA4H, LTF, LUM, LY6D, LYG2, LYPD3, LYZ, MAB21L4, MAGED2, MAN2B1, MAN2C1, MAP1B, MAP2, MAP2K4, MAP7D1, MARK2, MATN1, MATN3, MATN4, MCM3, MCM7, MCU, MECR, MEST, MFAP2, MFAP5, MFGE8, MGAT1, MGST1, MIA3, MIF, MMAB, MMP1, MRPL18, MRPL19, MRPL45, MSMO1, MT-CO2, MT2A, MTAP, MTCH2, MTHFD1, MTHFD1L, MTREX, MVD, MX1, MXRA5, MYBBP1A, MYO18A, MYO1D, NACA, NAMPT, NASP, NAV3, NCCRP1, NCLN, NDEL1, NDRG1, NDRG2, NDUFA10, NDUFA12, NDUFA6, NECTIN1, NECTIN4, NEDD8, NEFH, NFYC, NHLRC2, NHP2, NID1, NID2, NLRP10, NLRX1, NME3, NNMT, NOL3, NOL6, NOLC1, NOP2, NPC1, NPM1, NPM3, NT5C, NT5C2, NT5DC1, NT5E, NUBP1, NUCB2, NUCLEOLIN, NUDT19, NUDT21, NUDT5, NUMA1, NUP133, NUP153, NUP210, NUP35, NXN, OGA, OGN, OLFML1, OLFML3, OSBPL9, OXSR1, P3H1, P3H3, P3H4, P4HA1, PADI3, PAICS, PAPSS1, PAPSS2, PARD6G, PARP4, PAXX, PC, PCBD1, PCNA, PCOLCE, PCYT1A, PDCD4, PDCD5, PDE12, PDLIM1, PDP1, PDS5B, PDXDC1, PDXP, PEBP1, PEPD, PERP, PFDN1, PFDN2, PFDN6, PFKM, PFKP, PFN2, PGM2L1, PGRMC2, PHGDH, PHKA1, PHLDB1, PHPT1, PI3, PIEZO1, PIN1, PIP, PLA2G2A, PLA2G4A, PLAU, PLBD1, PLCB3, PLD3, PLEKHF1, PLIN1, PLIN2, PLOD1, PLOD2, PLOD3, PLP2, PLPBP, PML, PNPO, PODN, POF1B, POFUT1, POFUT2, POGLUT3, POLDIP2, POLR1C, POLR1D, POSTN, PPAT, PPEF2, PPIC, PPID, PPIF, PPIL1, PPL, PPM1F, PPM1G, PPP1R12A, PPP1R14B, PPP2R2A, PPP2R5D, PPP3CA, PQBP1, PRAF2, PRELP, PREP, PRKACA, PRKAR1A, PRMT5, PROCR, PRPF3, PRR9, PRRX1, PRSS1, PRSS3, PRSS8, PRTFDC1, PSAPL1, PSAT1, PSMA2, PSME3, PSMF1, PSPC1, PSPH, PTBP3, PTEN, PTGDS, PTGES, PTGES3, PTGFRN, PTGS1, PTGS2, PTK7, PTMA, PTMS, PTPMT1, PTPRN, PTTG1IP, PXDN, PYCR1, PYGL, PYM1, QDPR, RAB34, RAB8A, RABAC1, RABL6, RAI14, RANBP1, RANBP2, RANBP3, RAP1GDS1, RARRES1, RARRES2, RBBP4, RBBP7, RBM3, RBMS1, RBMX, RBP1, RDH10, RDH13, RECQL, RETSAT, RHPN1, RNASE4, RNASE7, RNF126, RNF13, RNF170, RO60, RPA3, RPL12, RPL14, RPL19, RPL21, RPL23, RPL23A, RPL27, RPL29, RPL3, RPL30, RPL31, RPL36A, RPL6, RPL8, RPL9, RPLP1, RPLP2, RPN2, RPRD1B, RPS10, RPS12, RPS17, RPS19, RPS21, RPS23, RPS25, RPS28, RPS29, RPS3A, RRAGA, RTN3, S100A2, S100A3, S100A8, S100A9, S100P, SACK1B, SARNP, SBSN, SCD, SCFD1, SDC1, SDHA, SDR9C7, SEC11A, SEC16A, SEC22A, SEC63, SELENOM, SEPTIN8, SERBP1, SERPINA12, SERPINA3, SERPINB1, SERPINB12, SERPINB2, SERPINB3, SERPINB4, SERPINB7, SERPINB9, SERPINH1, SF1, SF3B5, SF3B6, SH3BP1, SH3PXD2B, SHMT2, SIGMAR1, SIRT2, SKIC3, SLC16A1, SLC1A5, SLC25A3, SLC25A4, SLC2A1, SLC2A3, SLC30A1, SLC30A9, SLC37A2, SLC39A14, SLF1, SLPI, SMARCC1, SMU1, SNAP29, SNRNP40, SNRNP70, SNRPA, SNRPB2, SNRPD2, SNRPD3, SNRPE, SNTB1, SNTB2, SNX18, SNX27, SNX4, SNX5, SNX6, SOD1, SOD2, SORD, SPARC, SPCS2, SPCS3, SPECC1, SPINK5, SPON1, SPPL2A, SPR, SPRR2F, SPRR2G, SPRR5, SPRYD7, SPTBN1, SPTBN2, SPTLC1, SQOR, SRP9, SRPX, SRPX2, SSB, ST13, STAP1, STARD10, STARD5, STAT3, STEAP4, STING1, STMN1, STRAP, STX4, SUCLG2, SUMF2, SUN1, SURF4, SYNGR2, TAF15, TBC1D15, TBC1D9B, TBCA, TBL2, TCHH, TCOF1, TF, TFAM, TFRC, TGFB1I1, TGFBI, TGM1, TGM2, TGM3, THBS1, THBS2, THOC2, TIMM8B, TIMP1, TJP1, TKFC, TKT, TLN2, TMCO1, TMED9, TMEM11, TMEM45A, TMEM63B, TMEM86A, TMEM97, TMPO, TMPRSS11E, TMSB10, TMX2, TMX4, TNFAIP6, TNS2, TOMM22, TOMM34, TOMM6, TOP1, TOP2B, TOR1AIP1, TPBG, TPM1, TPP2, TPRG1, TRADD, TREX2, TRIM25, TRIP12, TSNAX, TSPO, TSTD1, TTC1, TTC38, TUBB3, TUBB8, TUBG1, TWSG1, TXNDC17, TXNL1, TXNRD1, TYMP, UAP1, UBE2G1, UBL3, UCHL1, UCHL3, USO1, USP10, USP19, USP8, UTP18, VASN, VAV2, VCAN, VPS35L, VSIG8, VTI1B, VWA5A, VWA8, WASF2, WASHC4, WBP11, WDR36, WDR77, WIPF1, WNK1, WNT11, WNT5A, XPO7, XRCC6, XRN2, YARS1, YBX1, YBX3, YOD1, YTHDF2, ZC3H15, ZC3HAV1, ZFP36L1, ZMPSTE24, ZNF207, ZNF512, ZYX
Column: 41467_2025_57610_MOESM10_ESM.xlsx-Fig_S4-Unnamed_11

Genes (1164): A1BG, ABCA5, ABCC9, ABCE1, ABCF1, ABHD14A, ABI2, ACAT2, ACBD3, ACO1, ACSL3, ACSL4, ACTR2, ACTR3, ADAR, ADGRA2, ADIRF, ADISSP, ADM, ADRM1, ADSS2, AFMID, AGFG1, AGO2, AGT, AHCTF1, AHCYL1, AIDA, AIG1, AIP, AK2, AKIRIN1, AKR1C1, AKR7A2, ALDOA, ALDOC, ALKBH7, AMBRA1, AMZ2, ANGPTL2, ANGPTL4, ANKRD11, ANKRD12, ANKRD37, ANTXR1, ANXA6, ANXA7, AP2B1, APH1A, APLP2, APOBEC3C, APOD, APOO, APPL1, APRT, ARF5, ARFGAP3, ARGLU1, ARHGAP21, ARHGAP29, ARHGEF12, ARHGEF40, ARID4B, ARID5B, ARL4D, ARL6IP1, ARPC1B, ARPC5, ARPC5L, ASCC3, ASH1L, ASS1, ATE1, ATF3, ATF4, ATP1A1, ATP1B1, ATP1B3, ATP2B1, ATP5MF, ATP6AP1, ATP6V0B, ATP6V0C, ATRX, ATXN2, ATXN7L3B, AURKAIP1, BABAM2, BACC1, BAIAP2L1, BARX1, BAZ1B, BBX, BCAP29, BCAS3, BCAT2, BCKDHA, BCKDK, BCL7C, BCLAF1, BDH2, BDP1, BEND5, BEST1, BIRC2, BLOC1S6, BLVRB, BMI1, BMS1, BNIP2, BOD1L1, BPNT2, BPTF, BRD2, BRD4, BRD7, BZW1, C11orf96, C19orf38, C1GALT1, C1QBP, C1QTNF2, C1QTNF6, C1RL, C1orf54, C2CD4B, C3, C5orf24, C6orf62, C8orf33, C8orf82, CADM1, CALM3, CALU, CAPRIN1, CAST, CAVIN3, CBR1, CBX1, CBX3, CBX5, CCDC200, CCDC47, CCDC6, CCDC71L, CCDC82, CCDC88A, CCER2, CCN1, CCN2, CCNB1IP1, CCPG1, CCT2, CCT3, CCT5, CCT6A, CCT7, CD151, CD248, CD276, CD46, CD47, CD74, CD79B, CDC25B, CDC40, CDC42BPB, CDC50A, CDC5L, CDK12, CDK2AP1, CDK4, CDK5RAP3, CDKN2AIP, CDV3, CEBPZ, CEP170, CERCAM, CFAP20, CFAP96, CFAP97, CFB, CFD, CFLAR, CHCHD10, CHD1, CHD4, CHI3L1, CHI3L2, CHID1, CHLSN, CHMP1B, CHORDC1, CHPT1, CIMAP3, CITED2, CKAP4, CKS2, CLEC11A, CLGN, CLIC4, CLINT1, CLIP1, CLMP, CLPTM1L, CLTC, CMPK1, CMSS1, CMTM3, CMTM6, CNPPD1, CNTFR, COA8, COL12A1, COL14A1, COL16A1, COL21A1, COL27A1, COL5A1, COPB1, COPS5, COPS7A, COPS8, COPZ2, COX14, COX17, COX7A1, CPED1, CPQ, CPSF2, CPXM1, CRABP1, CRABP2, CREB3L1, CREM, CRIP1, CRLF1, CROCC, CRTAP, CRYM, CSGALNACT1, CSGALNACT2, CSKMT, CSMD1, CSNK1A1, CSNK1G2, CSNK1G3, CSNK2A1, CSNK2A2, CSNK2B, CTCF, CTNNA1, CTSC, CTSH, CTSK, CUL3, CUTA, CXCL12, CXCL14, CXXC5, CYBRD1, CYP1B1, CYP26B1, CYP51A1, CYSTM1, CYTL1, DAAM1, DAB2, DBN1, DCAF13, DCN, DCTN3, DCXR, DDB2, DDIT3, DDIT4, DDR2, DDX1, DDX17, DDX21, DDX24, DDX27, DDX42, DDX46, DDX52, DEK, DENR, DESI2, DHCR24, DHFR, DHRS13, DHX29, DHX36, DHX9, DIO3, DKC1, DKK3, DMAC1, DNAJB1, DNAJB11, DNAJB14, DNAJB6, DNAJC1, DNAJC10, DNAJC21, DNAJC3, DNAJC4, DNAJC7, DNAJC8, DNM1L, DNMT1, DNPH1, DOK5, DPCD, DPM3, DPYSL2, DST, DYNC1H1, DYNC1I2, DYNC1LI1, DYNC1LI2, DYNC2I1, DYNC2LI1, DYNLT1, DYNLT3, EBF1, ECH1, EFEMP1, EFEMP2, EFNA3, EFNA5, EIF2AK2, EIF2AK4, EIF2S2, EIF3A, EIF3B, EIF3J, EIF3L, EIF4EBP3, EIF4G1, EIF4G3, EIF5B, ELK3, ELK4, ELL2, ELN, EMC4, EMILIN1, EMX2, ENAH, ENO2, ENPP1, ENPP2, ERGIC2, ERGIC3, ERRFI1, ESD, ETFB, EVA1B, EXOSC7, FABP3, FABP5, FADS1, FAH, FAM107B, FAM120A, FAM133B, FAM177A1, FAM20C, FAM229B, FAM43A, FAM53C, FAM89B, FBLN2, FBXO17, FBXO2, FBXO9, FBXW11, FDFT1, FERMT2, FGF10, FGF11, FGF2, FGF7, FKBP10, FKBP2, FKBP4, FKBP7, FKBP8, FLCN, FNDC3A, FOSB, FRZB, FSCN1, FSTL3, FXYD1, FXYD6, FYN, FZD8, G3BP1, G3BP2, GADD45B, GALNT1, GALNT2, GALT, GAMT, GAS6, GCC2, GCHFR, GCLM, GEM, GINM1, GJA1, GLIS3, GLMP, GLRX5, GLT8D2, GM2A, GNB4, GNG10, GNG12, GNPTG, GOLGA4, GOLGB1, GOLIM4, GOT2, GPAA1, GPATCH4, GPBP1, GPI, GPNMB, GPR108, GRINA, GRN, GSN, GSPT1, GSTM2, GSTM5, GTF2B, GTF2F1, GTF2I, GTF3A, GTF3C6, GTPBP4, GXYLT2, GYS1, GZF1, H2AX, H3-3A, HACD3, HACL2, HADHA, HAPLN1, HAS2, HCFC1R1, HDAC2, HDAC7, HDGF, HDGFL3, HEBP2, HECTD1, HERC2, HERPUD1, HES1, HEXA, HEXB, HEXIM1, HIBADH, HIF1A, HIGD2A, HMGB1, HMGB2, HMGCL, HMGCR, HMGN2, HNRNPA1, HNRNPA1L3, HNRNPA2B1, HNRNPA3, HNRNPAB, HNRNPD, HNRNPM, HNRNPR, HNRNPU, HOOK3, HP1BP3, HPF1, HPS1, HSD17B12, HSD17B14, HSPA1B, HSPA4, HSPA9, HSPB1, HSPB6, HSPD1, HSPG2, HSPH1, HTATSF1, HUWE1, HYAL2, HYI, IARS2, ICAM1, IER5, IFI16, IFI27L2, IFI30, IFI6, IFITM1, IFRD1, IFT52, IFT57, IGDCC4, IGFBP3, IGFBP6, IK, IL11RA, IL13RA1, IL1R1, IL34, IL6, IL6ST, ILF3, ILK, IMMP1L, IMMP2L, INHBA, INTS6, IPO7, IQGAP1, IRF2, ISG20, ISLR, ISYNA1, ITGAV, ITGB1, ITM2A, ITM2C, ITPR1, ITPRIPL2, IWS1, JAK1, JAM2, JUND, KCNE4, KCNJ8, KDELR2, KDM5B, KIF5B, KLF3, KLF4, KLHDC3, KLHL41, KMT2A, KPNA1, KPNA4, KRAS, KRT14, KRT16, KRT17, KRT6A, KRT6B, KTN1, KXD1, LAMTOR3, LAPTM4B, LARP4, LARS1, LBR, LDAF1, LDB2, LDLR, LDOC1, LEPROT, LETMD1, LHFPL6, LIMA1, LIMS1, LITAF, LLPH, LMAN1, LOXL2, LPGAT1, LPL, LRRC23, LRRFIP1, LRRN3, LRRN4CL, LSM12, LTC4S, LTV1, LUZP1, LYPLA1, LYPLAL1, MACF1, MACROH2A1, MAF, MAFB, MAFG, MAGED1, MAGED2, MAMDC2, MAMSTR, MAP1B, MAP1LC3A, MAP2K2, MAP3K2, MAP3K4, MAP4, MAP4K4, MAP4K5, MAP9, MAPKAPK2, MAT2A, MBD2, MBNL1, MCFD2, MDFIC, MDK, MEA1, MESD, MEST, METRN, MFAP1, MFAP4, MFF, MFGE8, MGMT, MGST1, MIA3, MICA, MICOS10, MIER1, MIMS2, MLEC, MLST8, MMP1, MMP14, MMP23B, MMP3, MOB1A, MPI, MPV17, MPZL1, MRPL10, MRPL19, MRPL24, MRPL30, MRPS17, MRTO4, MSANTD3, MSL3, MSMO1, MSN, MT-ATP8, MT-ND4L, MT-ND6, MT2A, MTDH, MTPN, MXRA7, MXRA8, MYADM, MYC, MYCBP2, MYH9, MYL9, MYLIP, NAA10, NAA50, NAPA, NAPG, NARF, NARS1, NASP, NBEAL1, NCK1, NCOA7, NCS1, NCSTN, NDUFB5, NDUFS1, NDUFS4, NDUFS6, NDUFS7, NDUFV1, NEU1, NFAT5, NFE2L2, NFIA, NFIC, NFIL3, NFKB1, NFKBIL1, NICOL1, NNMT, NOC3L, NOL3, NPEPL1, NPTN, NQO1, NR4A2, NRCAM, NRDC, NRP2, NSD1, NSMCE1, NSMCE3, NSRP1, NUB1, NUDT14, NXF1, OLFML1, OLFML2B, OLFML3, OOEP, ORMDL2, OSER1, OSR2, OTULIN, OXA1L, P3H1, PA2G4, PAFAH1B2, PAIP1, PAK2, PALM2AKAP2, PANK2, PAPPA, PAPSS2, PARP1, PAXBP1, PBDC1, PBRM1, PCBD1, PCDHGB6, PCGF2, PCMTD1, PCNX4, PCOLCE, PDAP1, PDCD10, PDE4B, PDGFRB, PDGFRL, PDZD8, PEG10, PERP, PFN2, PGM2L1, PGP, PGRMC2, PHF14, PHF20L1, PHF3, PHYHD1, PI3, PIGBOS1, PITPNA, PITPNB, PJA2, PLAAT4, PLAC9, PLEKHA1, PLEKHA3, PLEKHA7, PLK2, PLOD1, PLOD2, PLP2, PLTP, PMAIP1, PMEPA1, PMVK, PNO1, PNPLA8, POLD4, POLR1D, POLR2B, POLR2G, POLR2J3, PPA1, PPDPF, PPFIA1, PPM1G, PPP1CB, PPP1R14B, PPP1R15A, PPP2R1A, PPP2R5E, PPP4R2, PPT1, PRAF2, PRDX2, PRELID2, PRKAR1A, PRKDC, PRP4K, PRPF38B, PRPF40A, PRPH, PRRC2C, PRRX2, PSMA4, PSMC4, PSMC5, PSMC6, PSMD1, PSMD11, PSMD12, PSMD14, PSMD2, PSMD7, PSMD9, PSMF1, PTBP3, PTGDS, PTH1R, PTK7, PTN, PTP4A2, PTPMT1, PTPN11, PTPN12, PTPN2, PTPRA, PTPRF, PTPRS, PTX3, PUM3, PWWP3A, QKI, QPRT, RAB10, RAB11B, RAB1A, RAB4A, RAD21, RAD50, RAI14, RALBP1, RALY, RAMP1, RAMP2, RAP1B, RAPH1, RARRES1, RASD1, RASSF8, RB1CC1, RBBP7, RBCK1, RBFOX2, RBM25, RBM27, RBM28, RCN2, RCN3, RDH11, RDX, RECQL, REST, REXO2, RGCC, RGS2, RHOQ, RIF1, RING1, RNASE4, RNASET2, RND1, RNF114, RNF167, RNF187, RNF19A, RNF5, RNMT, ROCK1, ROCK2, ROR1, RORA, RPS10, RRBP1, RRP36, RSF1, RSRC1, RSRP1, RTF1, RTF2, RTL8A, RTL8C, RUNX1, RUVBL1, RWDD4, RYK, S100A2, S100A7, S100A8, S100A9, SAFB, SAMD1, SAMD11, SAT2, SCAF11, SCD, SCOC, SCX, SDC2, SDR39U1, SELENBP1, SELENOP, SELENOS, SEPTIN1, SEPTIN10, SEPTIN7, SEPTIN9, SERPINA1, SERPINE2, SERPINI1, SERTAD1, SESN3, SET, SETD2, SF3A2, SFN, SFPQ, SFT2D2, SGCE, SH3BGRL, SH3D19, SHC1, SHISA5, SIRAL2, SIRPA, SIRT2, SKIL, SLC1A3, SLC26A2, SLC29A1, SLC2A1, SLC2A13, SLC2A3, SLC36A4, SLC39A14, SLC39A6, SLC3A2, SLC44A1, SLC44A2, SLC5A3, SLC6A6, SLC9D1, SLIT2, SLIT3, SLK, SLTM, SMAD5, SMAD9, SMARCA1, SMARCA5, SMARCC1, SMARCC2, SMARCD1, SMARCD3, SMC1A, SMC3, SMC5, SMDT1, SMIM26, SMIM29, SNAI1, SNAPC1, SNF8, SNRNP27, SNRPA, SNRPD3, SNRPN, SNTB2, SNX6, SNX8, SOCS1, SOCS3, SOCS5, SORBS3, SOS1, SOX15, SPAG9, SPARCL1, SPATA20, SPCS3, SPG21, SPOCK1, SPPL2A, SPTSSA, SQLE, SRI, SRM, SRPK1, SRPRA, SRPX, SRRM1, SRRM2, SRSF4, SRSF6, SRSF9, SSB, SSPN, SSX2IP, STAG2, STAU1, STEAP1, STEAP1B, STEAP2, STIP1, STMN2, STT3B, STUB1, STX2, STX6, SUDS3, SULF2, SUMO2, SUPT16H, SUZ12, SVBP, SYAP1, SYCE1L, SYN3, SYNC, SYNCRIP, SYNE2, TAF9, TAGLN2, TAOK1, TARDBP, TARS1, TAX1BP1, TBL1XR1, TCAF1, TCEA1, TCEA3, TCIM, TDG, TEAD1, TENT5C, TEX14, TGFBR3, TGOLN2, THAP5, THBS2, THOC2, THRAP3, TIA1, TIMM9, TJP1, TKT, TLN1, TM9SF3, TMED5, TMEM100, TMEM119, TMEM14A, TMEM165, TMEM183A, TMEM205, TMEM219, TMEM256, TMEM35B, TMEM50A, TMEM54, TMEM59L, TMEM91, TMF1, TMOD3, TMX3, TNC, TNFAIP6, TNFRSF11B, TNFRSF12A, TNIP2, TOB1, TOLLIP, TOP1, TOP2B, TP53BP1, TP53I13, TPBG, TPM3, TPP1, TPR, TRAPPC2L, TRAPPC6A, TRIM44, TRIP11, TRPS1, TSPAN4, TTR, TUBB2A, TUSC1, TUT4, TWF1, TXNDC17, TXNDC5, TXNDC9, TXNIP, TYMP, UBE2H, UBE2K, UBE2L6, UBE2M, UBE2Q1, UBE2S, UBE2Z, UBTF, UBXN4, UFD1, UPK3BL1, UQCC2, URI1, USP14, USP16, USP34, USP7, UXS1, VAMP2, VASN, VAT1, VCP, VDAC1, VPS35, VPS4B, VPS51, VSIR, WBP1, WBP2, WDR43, WDR46, WDR54, WLS, WNK1, WTAP, WWTR1, XRCC5, XRN2, YES1, YWHAB, YWHAH, YY1, ZC3H13, ZC3H15, ZEB1, ZFAND2B, ZFP36, ZFP36L2, ZFP91, ZFPM1, ZFR, ZFYVE16, ZMYND11, ZNF326, ZNF503, ZNF580, ZNF703, ZRANB2
Column: 41467_2025_57610_MOESM10_ESM.xlsx-Fig_S6-Fig_S6A

Paper: PMC11906866
